Paper: PMC10940018 (part 6 of 8)
Gene lists read by software from the paper's tables and supplementary files (Rummagene). Names were converted to human gene symbols, whatever the organism studied; row order is not kept.

Column: mmc2.xlsx-Table_S5-Unnamed_42
Genes (2196): A1CF AAAS AAGAB ABCB10 ABCB4 ABCB5 ABCB8 ABCF1 ABCF2 ABCG5 ABHD10 ABHD11 ABHD12B ABHD4 ABI3 ACAA2 ACADS ACBD4 ACD ACE ACE2 ACKR5 ACO1 ACOD1 ACOT12 ACOT4 ACOX1 ACOX3 ACP6 ACSF2 ACTL10 ACTMAP ACTR3C ACTRT3 ACVR2A ACVRL1 ADAD1 ADAD2 ADAM15 ADAM20 ADAM29 ADAM7 ADAMTS15 ADAMTS18 ADAMTS5 ADAMTS6 ADAMTS8 ADAMTSL5 ADAT2 ADGRF1 ADGRF4 ADGRG3 ADGRV1 ADH1B ADH6 ADHFE1 ADI1 ADIRF ADPGK ADRA1B ADRB3 AFAP1L2 AFMID AGMAT AGO1 AGR2 AIF1L AIM2 AKNAD1 ALB ALDH16A1 ALDH1B1 ALG6 ALOX12 ALPK1 ALPK2 ALPP ALS2CL AMER2 AMHR2 AMY2B ANGPTL3 ANKRD13C ANKRD13D ANKRD22 ANKRD23 ANKRD24 ANKRD30A ANKRD49 ANKRD54 ANKRD55 ANKRD7 ANKS4B ANLN ANO7 ANTXR2 ANXA2R AP1AR AP1B1 AP1M2 AP4S1 APAF1 APCDD1L APCS APOA1 APOB APOBEC3G APOC2 APOL1 APOL4 APOL6 APOM ARC ARG1 ARHGAP11B ARHGAP28 ARHGAP30 ARHGEF15 ARHGEF16 ARHGEF19 ARHGEF26 ARHGEF37 ARHGEF5 ARID5B ARL4A ARL6IP6 ARLN ARMC6 ARPC1B ARPC4 ARSF ART4 ASAH2B ASB1 ASB3 ASCL3 ASCL5 ASF1B ASMT ASPDH ASPM ASPRV1 ASXL3 ATAD3B ATF3 ATOH8 ATOSA ATP2A1 ATP4B ATP5MK ATP6V0A4 ATXN3 AUH AURKAIP1 B2M B3GLCT B4GALNT1 B4GALT1 B9D2 BAIAP2L1 BAIAP2L2 BANK1 BATF2 BBS4 BCDIN3D BCL2L10 BCOR BDKRB2 BEND3 BEX5 BFSP2 BICDL2 BLACAT1 BLOC1S4 BMP15 BMP2 BMP8B BNC2 BNIP1 BORA BPIFA1 BPIFA3 BPY2 BPY2B BPY2C BRCA1 BRIP1 BRMS1 BRMS1L BRWD3 BST1 BST2 BTF3L4 BTG4 BTLA BTN3A1 BTN3A2 BTN3A3 C10orf53 C11orf24 C11orf86 C11orf96 C12orf56 C15orf61 C16orf89 C16orf95 C17orf100 C18orf32 C19orf25 C19orf81 C1QA C1QB C1QC C1QTNF12 C1QTNF4 C1orf105 C1orf116 C1orf226 C1orf50 C1orf56 C1orf94 C20orf144 C20orf96 C2orf68 C3orf49 C4BPA C4orf17 C4orf46 C5AR2 C5orf34 C6 C6orf163 C6orf52 C8orf48 C8orf88 C9 C9orf152 CA1 CA5B CABLES1 CABLES2 CABP1 CABP5 CACFD1 CACNA1G CACNA1H CACNG1 CACNG8 CALHM5 CALHM6 CALU CAMSAP3 CAPN8 CAPNS2 CASKIN2 CASP14 CASP5 CASP6 CASTOR2 CATSPERE CBLN4 CC2D1B CC2D2A CCBE1 CCDC120 CCDC127 CCDC138 CCDC148 CCDC163 CCDC169-SOHLH2 CCDC170 CCDC171 CCDC180 CCDC182 CCDC198 CCDC22 CCDC42 CCDC54 CCDC62 CCDC66 CCDC8 CCDC80 CCDC88C CCDC97 CCHCR1 CCL14 CCL18 CCL28 CCL3L1 CCL3L3 CCN1 CCNO CCR4 CCR9 CCRL2 CD101 CD160 CD163 CD180 CD1A CD209 CD22 CD226 CD247 CD27 CD274 CD276 CD36 CD4 CD48 CD52 CD74 CD80 CD84 CD8B CD96 CD99L2 CDAN1 CDC25C CDC45 CDC5L CDCA2 CDCA7L CDH17 CDH23 CDIN1 CDK11B CDK2 CDK3 CDKL1 CDRT4 CDX1 CEACAM8 CEBPE CELA1 CELSR3 CENPE CENPH CENPI CENPU CEP128 CEP250 CEP55 CEP85 CEP97 CFAP100 CFAP210 CFAP221 CFAP276 CFAP300 CFAP36 CFAP52 CFAP73 CFAP91 CFAP92 CFAP96 CFAP97D1 CFC1 CFHR4 CHAC1 CHEK1 CHGA CHI3L1 CHI3L2 CHMP4A CHRNA2 CHRNA4 CHRNA6 CHRNB1 CHRNB3 CHST14 CIB2 CILP CIMAP1B CIMIP4 CISH CKAP2L CLCC1 CLDN10 CLDN11 CLDN16 CLEC14A CLEC2D CLEC3B CLEC4M CLIC2 CLIC6 CLK2 CLN5 CLPX CLSPN CMIP CMTM1 CMTM4 CMTM7 CNDP1 CNN2 CNN3 CNR2 CNTN4 COA8 COL4A4 COL4A6 COL5A1 COLEC12 COMMD6 COPRS COPS9 COX10 COX14 COX18 COX6A2 COX7A1 CPA3 CPA4 CPA5 CPB2 CPLX1 CPLX2 CPN1 CPXM2 CRB2 CREB3L1 CRIP3 CRNN CSGALNACT2 CSKMT CSN1S1 CSRP3 CST1 CST11 CST5 CST9 CST9L CSTF1 CSTF2 CTDSPL2 CTHRC1 CTLA4 CTNNAL1 CTRB2 CTSE CTSV CTXN1 CXCL12 CXCL14 CXCL9 CXCR2 CXXC4 CXXC5 CYB561D1 CYB5D2 CYLC1 CYLC2 CYP2A6 CYP2B6 CYP2C18 CYP2C9 CYP2D7 CYP2F1 CYP4A22 CYP4F12 CYP4F2 CYP4F3 CYP4Z1 CYP8B1 CYSLTR2 CYSTM1 CYTH4 CYYR1 DAPL1 DARS2 DAW1 DAZ2 DAZ3 DAZ4 DBR1 DCAF12 DCAF15 DCANP1 DCDC2B DCLRE1B DCP2 DCSTAMP DCTPP1 DCUN1D3 DDIAS DDIT4L DDX19B DDX54 DEFA3 DEFB119 DEFB121 DENND10 DENND11 DENND2C DENND6B DEPDC1 DERL2 DERL3 DESI2 DGKK DHDDS DHRS11 DHRS9 DHX36 DHX37 DIAPH1 DIPK2B DIRAS1 DISP2 DKKL1 DLK1 DMAC2 DMAC2L DMP1 DMWD DNAAF19 DNAAF2 DNAAF6 DNAH10 DNAH14 DNAH5 DNAI3 DNAJB4 DNAJC16 DNAJC19 DNAJC21 DNAJC22 DNAJC25 DNAJC3 DNM1L DNMT3L DOK3 DPEP2NB DPH5 DPPA2 DPYSL5 DQX1 DRAM2 DSC2 DSCC1 DSG1 DTWD1 DTWD2 DUOXA1 DUOXA2 DUSP4 DUSP5 DYNLRB2 DYNLT2 DYRK3 E2F1 E2F2 E2F4 EARS2 EBF3 ECHDC3 ECRG4 ECT2 EDC3 EDN1 EEPD1 EFCAB10 EFHC2 EGFL6 EGFLAM EGLN3 EGR4 EHF EIF2A EIF2AK2 EIF2B3 EIF2S3B ELAPOR1 ELFN1 ELMOD3 ELOA ELOB ELOF1 ELSPBP1 EMC4 EME1 EML4 EN2 ENAH ENDOU ENHO ENKUR ENPP1 ENPP2 ENPP3 ENPP7 ENTPD3 EPCIP EPHA3 EPHA8 EPHB6 EPM2A EPOR EPSTI1 EQTN ERCC6 ERCC8 ERI1 ERICH3 ERICH4 ERICH6 ERLN ERMN ERP27 ESCO2 ESPL1 ESRRB ETFDH ETFRF1 ETS1 EVA1A EVC EVX1 EXD3 EXO1 EXOC5 EXPH5 EYA2 EYA3 F13A1 F13B F2RL2 FABP7 FAM107B FAM120B FAM124B FAM131C FAM161B FAM163A FAM167B FAM178B FAM181A FAM181B FAM187A FAM194C FAM20A FAM217A FAM217B FAM222A FAM229B FAM24A FAM24B FAM47A FAM76A FAM81B FAM86B1 FAM9C FANCM FANK1 FAU FBLIM1 FBLL1 FBLN7 FBXL22 FBXL8 FBXO27 FBXO42 FBXO44 FBXO5 FCAR FCF1 FCN1 FCN3 FCRL1 FCRL2 FCRL3 FCRL4 FCRLA FCRLB FDCSP FER FERMT3 FEZF1 FEZF2 FFAR1 FGD4 FGF10 FGF11 FGF19 FGF23 FGF4 FGF6 FGFBP1 FGR FHDC1 FHIP1A FIGN FLACC1 FLI1 FLOT2 FLYWCH1 FMNL2 FMO1 FMO2 FNDC10 FNDC3B FNDC7 FOXB1 FOXR1 FPR3 FREM1 FRMD7 FSBP FSCB FSTL1 FTSJ1 FTSJ3 FUT2 FXN FXYD1 FXYD4 FXYD5 FYTTD1 FZD8 GABRA4 GABRR1 GADD45B GALM GALNT14 GATAD2A GBGT1 GBP1 GBP3 GBP4 GCG GCLC GCNT2 GDF11 GDF3 GDF9 GEMIN2 GEMIN4 GEMIN8 GEN1 GFI1B GGT1 GHSR GIMAP1 GIMAP1-GIMAP5 GIMAP5 GINS4 GIP GJA5 GJC1 GK2 GKN2 GLDC GLDN GLIPR1 GLT1D1 GLTP GLYAT GLYATL1 GMEB1 GNA13 GNGT2 GNL1 GNLY GNMT GOLT1A GOPC GPA33 GPAT3 GPATCH2 GPBP1L1 GPC3 GPC6 GPLD1 GPN1 GPR15 GPR155 GPR160 GPR173 GPR3 GPR31 GPR50 GPR65 GPR68 GPSM3 GPX5 GPX8 GRAMD2A GRIP2 GRIPAP1 GRM7 GRPEL2 GSDMC GSPT1 GSTA1 GSTT4 GSX1 GUCA1B GUCA1C GUCY2C GYPA GYPB GZMK H1-1 H1-3 H1-5 H2AJ H2BC14 H3-3B HACD3 HACD4 HACL2 HAPLN1 HAPLN3 HARBI1 HAS3 HAUS8 HBA2 HBB HBD HBE1 HBG2 HCAR3 HCN3 HDAC10 HDGFL1 HELLS HEMK1 HEXIM2 HEY2 HHATL HID1 HINT3 HIPK2 HJURP HKDC1 HLA-A HLA-B HLA-C HLA-DMB HLA-DOB HLA-DQA1 HLA-DRA HLA-DRB1 HLA-E HLA-F HLA-G HMGB4 HMGCL HMGCS2 HMHB1 HMMR HNF1A HOMEZ HOOK3 HORMAD2 HOXB9 HOXC10 HOXC5 HPN HPS6 HPSE2 HPX HS3ST3A1 HS3ST4 HS3ST5 HSFX4 HSPA14 HSPB6 HSPB7 HTD2 HTN1 HYAL2 HYI HYKK ICE2 ICOSLG IFI27 IFI30 IFI35 IFIT1 IFIT2 IFIT3 IFITM1 IFITM10 IFNA1 IFNA2 IFNA7 IFRD2 IFT172 IFT22 IFT88 IFTAP IGF1R IGFBPL1 IGFL2 IGHMBP2 IGSF22 IGSF5 IKBKB IKBKE IL12A IL17RC IL18RAP IL1B IL2 IL20 IL21 IL21R IL22 IL22RA2 IL36B IL38 IMPACT ING5 INHA INPP5J INSC INSL4 INTS6L IPMK IQCF5 IQCH IQGAP3 IRAG2 IRF1 IRF4 IRF6 IRF9 IRGQ IRX3 ISG15 ISG20L2 ISL1 ISY1 ISYNA1 ITGA10 ITGA11 ITGA2 ITGA2B ITGA9 ITGB6 ITK ITM2A ITPRIPL2 IVD IZUMO2 JADE3 JAGN1 JAKMIP1 JAZF1 JMJD1C KATNA1 KATNIP KBTBD8 KCNA2 KCNC3 KCNC4 KCNE1 KCNE3 KCNJ13 KCNJ15 KCNJ2 KCNK10 KCNK17 KCNK3 KCNMB2 KCNRG KCNU1 KCP KCTD3 KDELR3 KDM2B KDM4B KDM4D KDM7A KIAA0040 KIAA1210 KIAA1755 KIAA1958 KIF20B KIF25 KIF2B KIF3B KIF5B KIR2DL1 KIR2DS4 KIR3DL2 KIRREL1 KLF18 KLF5 KLHL13 KLHL18 KLHL36 KLHL5 KLK12 KLK14 KLK2 KLK9 KLRB1 KLRD1 KMT5A KNTC1 KRABD3 KRI1 KRR1 KRT17 KRT222 KRT25 KRT34 KRT6B KRT71 KRT75 KRT82 KRT84 KRTAP19-3 KRTAP4-1 KRTAP4-7 KRTAP5-9 KRTAP9-4 KRTAP9-8 KRTCAP3 KYAT1 L2HGDH L3MBTL2 LAIR2 LAMB4 LAMP3 LAMTOR1 LANCL3 LARGE2 LARP4 LARP4B LCA5 LCK LCMT2 LCN1 LDAF1 LDLRAP1 LECT2 LELP1 LEMD1 LENG1 LEPR LGALS14 LGALS16 LGI3 LGR6 LHCGR LHX4 LHX5 LILRA1 LIMA1 LIN9 LINS1 LIPH LMAN1L LMLN LNX2 LOC100533997 LOC102723475 LOC112267881 LOX LOXHD1 LPA LPAR5 LPO LRATD2 LRG1 LRP2BP LRP5 LRRC17 LRRC23 LRRC28 LRRC34 LRRC39 LRRC3B LRRC42 LRRC46 LRRC55 LRRC73 LRRC75A LSMEM1 LSMEM2 LTB4R LTBP2 LTK LUM LY6G6C LYG1 LYLDT1 LYPD6B LYRM2 LYSMD1 LZTR1 MACC1 MACF1 MACO1 MAGEB4 MAGEC1 MAGOHB MAJIN MAMDC4 MANBA MANEAL MAOA MAP1LC3A MAP1LC3C MAP3K7CL MAP4K1 MAPDA MARCHF1 MARS2 MARVELD2 MARVELD3 MASP1 MATN3 MB21D2 MBIP MC5R MCEMP1 MCM8 MCOLN3 MCTS1 MDH1B MDM4 MEAK7 MECR MED19 MED20 MEFV MEGF6 MEIG1 MEIOB MEIS3 MELK METAP1D METRNL METTL14 METTL16 METTL17 MEX3C MFAP5 MFNG MFSD11 MFSD8 MGAT4C MGP MICALL1 MICB MICOS10 MID2 MIIP MIMS1 MINDY4B MIOX MITF MIXL1 MKX MLANA MLF1 MLLT6 MLPH MLXIP MMD2 MMP11 MMP13 MMP17 MMP19 MMP23B MMP24 MMP24OS MMP28 MMP8 MMRN2 MOB3C MOCS1 MORC2 MORN2 MORN5 MOV10 MPEG1 MPHOSPH6 MPL MPO MRC2 MRGPRE MRGPRF MRLN MRM1 MROH8 MRPL21 MRPL27 MRPL38 MRPL41 MRPL42 MRPL55 MRPS18C MRPS22 MS4A14 MS4A2 MS4A4A MS4A6A MSRB1 MSRB3 MST1 MST1R MT1E MT4 MTBP MTHFR MTHFS MTLN MUC20 MUCL3 MUTYH MVK MX1 MX2 MYCBPAP MYCT1 MYH1 MYL2 MYL5 MYLK2 MYMX MYO5C MYOCD MYORG MYOZ1 MYPN MZF1 N4BP1 NAA38 NAA50 NABP1 NAPSA NARF NARS1 NAT1 NAT16 NAT2 NAV2 NCOA7 NCR2 NCR3 NDOR1 NDUFA11 NDUFAF5 NDUFAF6 NDUFB9 NDUFV3 NEDD1 NEDD4 NEIL3 NEK10 NEUROD6 NFATC3 NFIA NFKBID NHLRC3 NHSL1 NIBAN2 NICN1 NICOL1 NIPAL4 NKAIN4 NKAPD1 NLRC4 NLRC5 NLRP1 NLRX1 NMD3 NMI NMNAT3 NNAT NOCT NODAL NOG NPAT NPY1R NR1H4 NR5A2 NRL NRROS NSMCE2 NTHL1 NTM NTNG1 NTSR2 NUDCD2 NUDT22 NUP62CL NUTM1 NUTM2A NUTM2B NUTM2F NWD2 NXF2 NXF2B NXF3 NXPH3 NXT2 NYNRIN OAF OAS3 OASL OCM2 ODAD2 ODAPH ODF1 OGFOD2 OLAH OLFML1 OPTC OR10H3 OR10J1 OR12D3 OR1D5 OR1E1 OR2A7 OR2B3 OR2H1 OR2H2 OR2S2 OR3A3 OR51B2 OR51B5 OR51I1 OR51I2 OR51M1 OR52A1 OR5I1 OR7C2 ORAI2 ORC1 ORC4 ORMDL3 OSM OST4 OTX1 OTX2 OVCH1 OXNAD1 P2RX2 P2RY10 P2RY2 P2RY4 P2RY6 P3R3URF PABIR1 PAGE2B PANX2 PAPPA PARD3 PARD3B PARP10 PARP11 PARP14 PARP9 PATE1 PATE2 PATL2 PAWR PAX7 PBXIP1 PCDHB1 PCDHB12 PCDHB8 PCDHB9 PCED1A PCED1B PCOLCE2 PCP2 PCP4 PCP4L1 PCSK4 PDAP1 PDE10A PDE11A PDE12 PDE3A PDE3B PDE5A PDGFA PDK3 PDLIM4 PDP2 PDPR PDRG1 PDZD7 PEBP4 PELI3 PERM1 PET100 PEX14 PFAS PFKFB1 PFKFB4 PFN4 PGA4 PGA5 PGAP2 PGBD3 PGLYRP4 PGM2 PGR PHAX PHF13 PHF19 PHF23 PHF6 PHF7 PHGR1 PHKA1 PHRF1 PI3 PIAS2 PID1 PIERCE2 PIGA PIGH PIGM PIGZ PIK3R5 PIP4K2A PIP5K1A PIP5KL1 PIRT PITHD1 PKD1L2 PKDCC PKHD1 PKIB PKP2 PLA2G12B PLA2G1B PLA2G2A PLA2G4F PLAAT4 PLAC1 PLAC9 PLAU PLB1 PLCD4 PLCH1 PLEKHA8 PLG PLPP5 PLXNA3 PM20D1 PM20D2 PMFBP1 PMS2 PNLIP PNLIPRP1 PNRC2 POC1A POC5 POGLUT1 POLA2 POLR1G POLR2C PON1 POU2AF1 POU5F1 PPARG PPCDC PPDPFL PPEF2 PPFIBP1 PPID PPM1E PPM1M PPM1N PPP1CB PPP1R1C PPP1R2B PPP1R36 PPP1R3A PPP2R5E PPP3CC PPP3R2 PRAC1 PRAC2 PRB4 PRDM1 PRDM11 PRDM13 PRDM14 PRDM5 PRDX1 PRELID2 PREP PRICKLE1 PRIMPOL PRKAB2 PRKRIP1 PRLHR PRM1 PRMT2IP PRND PROCA1 PROM1 PROSER2 PROSER3 PROX1 PRR18 PRR23D1 PRR23D2 PRR29 PRR3 PRR32 PRR5 PRRT1 PRSS1 PRSS12 PRSS3 PRSS54 PRTG PRXL2C PSAT1 PSD4 PSG1 PSG11 PSG3 PSG6 PSMB8 PSMB9 PSME1 PSME2 PSMF1 PSTPIP2 PTGER3 PTGES3 PTGES3L PTGIS PTPN18 PTPN21 PTPN4 PTPRU PXMP2 PYCARD PYDC1 QPCTL QSOX1 R3HCC1L RAB18 RAB20 RAB25 RAB38 RAB39B RAB3D RAB4B RAD18 RAD51 RAD51D RAD9A RAET1L RAI14 RALGAPB RANBP17 RARRES2 RASA2 RASAL1 RASAL3 RASL11A RASSF6 RASSF8 RASSF9 RBBP4 RBBP8 RBL1 RBM11 RBM12B RBM22 RBM28 RBMS2 RBMXL1 RBMY1F RBMY1J RBP5 RBSN RCAN3 RCBTB2 RCCD1 RCOR2 RD3 RDH10 RDH12 RDH5 RDH8 REC114 RECQL5 REG1A RELB RELT REM1 RETNLB RFESD RFX1 RGS18 RGS22 RGS5 RGS6 RHBDD3 RHD RHO RHOA RHOBTB3 RHOJ RHOU RIC3 RIC8B RIGI RIIAD1 RIMKLA RNF125 RNF144B RNF151 RNF17 RNF181 RNF212B RNF227 RNF39 RNPEPL1 ROBO4 ROMO1 ROPN1 ROPN1L ROR2 RPGRIP1 RPH3AL RPL11 RPL17-C18orf32 RPL23 RPL36 RPL7L1 RPP14 RPRD1B RPRD2 RPS3A RPS5 RPS6KA4 RPUSD1 RRAGB RRM1 RRP7A RRS1 RSAD2 RSPRY1 RTBDN RTEL1 RTKN2 RTL9 RTN4RL2 RUNDC1 S100A11 S100A13 S100A8 S100A9 S100P S1PR2 SAAL1 SACK1A SAGE1 SALL4 SAMD13 SAMD9 SAMD9L SARM1 SARNP SAXO5 SBSN SCGB2B2 SCGB3A2 SCML2 SCN10A SCN7A SCN9A SCO2 SCRG1 SCRN2 SDAD1 SDC1 SDHAF4 SDK2 SDR16C5 SEC13 SEC14L2 SEC14L3 SECTM1 SELENOH SELENOM SERAC1 SERF2 SERPINA2 SERPINB2 SERPINF1 SERTAD1 SETD1A SF3A2 SF3B6 SFMBT1 SFT2D1 SFT2D3 SFXN1 SGCD SGF29 SGMS2 SGO2 SH3BP5L SH3PXD2B SH3TC1 SHB SHD SHH SHISA2 SHQ1 SIGLEC7 SIK1 SIRPD SLA2 SLAMF7 SLC10A2 SLC10A7 SLC11A1 SLC12A6 SLC12A7 SLC14A2 SLC16A4 SLC16A9 SLC1A5 SLC1A7 SLC22A1 SLC22A14 SLC22A16 SLC22A31 SLC22A9 SLC23A3 SLC24A2 SLC24A5 SLC25A1 SLC25A18 SLC25A19 SLC25A2 SLC25A20 SLC25A24 SLC25A30 SLC25A34 SLC25A51 SLC26A2 SLC26A9 SLC27A1 SLC2A11 SLC2A2 SLC2A8 SLC2A9 SLC30A2 SLC30A6 SLC33A1 SLC35A3 SLC35E1 SLC35F4 SLC35F5 SLC37A2 SLC39A8 SLC3A1 SLC44A3 SLC46A1 SLC52A1 SLC5A12 SLC5A7 SLC60A2 SLC67A1 SLC6A19 SLC7A13 SLC7A3 SLC7A6 SLC7A6OS SLCO5A1 SLITRK1 SLN SLX4 SMARCB1 SMCO3 SMG9 SMIM14 SMIM30 SMIM5 SMLR1 SMO SMOX SMTNL1 SNCG SNRNP48 SNRPD1 SNRPE SNUPN SNX25 SOAT2 SOCS3 SOHLH2 SORCS2 SORD SOX17 SOX2 SOX5 SOX8 SP1 SP3 SP6 SP8 SPACA7 SPACA9 SPAG11A SPAG8 SPATA12 SPATA18 SPATA21 SPATA31C2 SPATA31D1 SPATA31F1 SPATA4 SPATS1 SPCS3 SPEF2 SPEG SPG11 SPHKAP SPINK4 SPINK5 SPINK7 SPMIP5 SPMIP9 SPN SPNS3 SPOCK3 SPRR2A SPRR2G SPSB4 SPTY2D1 SPX SRA1 SRGAP2B SRGAP2C SRPX2 SSBP4 SSX5 ST20-MTHFS ST7L STARD8 STAT1 STAT2 STEAP4 STK16 STK33 STOX1 STRIP2 STRIT1 STX3 STYX SUN3 SURF6 SVEP1 SWT1 SYCE1 SYCP1 SYNGR2 SYNJ2BP SYNPO SYNPO2L SYS1 SYT3 SYT4 SYT6 SYTL1 SYTL2 SYTL4 SYTL5 SZT2 TAAR2 TAC3 TACSTD2 TAF1B TAF6L TAF7L TAGLN2 TAMALIN TANK TAP1 TAS2R10 TAS2R30 TAS2R4 TAS2R7 TAS2R8 TBC1D25 TBCCD1 TBX19 TBX22 TBX4 TBX5 TC2N TCEAL3 TCEAL7 TCL1A TCN1 TCOF1 TCP10L TCP11L1 TCTN2 TDP1 TDRD10 TEAD1 TEFM TENT5A TET1 TEX13A TEX26 TEX38 TEX44 TFAP2D TFCP2L1 TFF1 TGIF2LY THEM4 THSD7A TICRR TIFAB TIGIT TIMM50 TIMP4 TINAG TLCD1 TLE6 TLK2 TLR10 TM4SF18 TM7SF2 TMCO2 TMCO4 TMED4 TMEM100 TMEM107 TMEM143 TMEM14B TMEM150A TMEM150C TMEM167A TMEM178A TMEM179B TMEM18 TMEM185B TMEM198 TMEM209 TMEM213 TMEM218 TMEM223 TMEM225B TMEM229B TMEM242 TMEM273 TMEM41A TMEM45B TMEM53 TMEM60 TMEM71 TMEM92 TMEM98 TMIGD3 TMPRSS11E TMTC2 TNFAIP6 TNFRSF10A TNFRSF10D TNFRSF11A TNFRSF19 TNFRSF6B TNFSF13B TNFSF4 TNNI2 TNS2 TOR4A TP53INP1 TP53INP2 TPBGL TPCN2 TPD52L1 TPD52L3 TPK1 TPPP2 TPST2 TPTE TPX2 TRAM1L1 TRAPPC12 TRAPPC5 TRARG1 TREML2 TRERF1 TRH TRIM15 TRIM3 TRIM35 TRIM39 TRIM4 TRIM41 TRIM50 TRIM55 TRIM61 TRIM67 TRIM7 TRIR TRMT10A TRMT61A TRPC5OS TRPC7 TSBP1 TSLP TSPAN10 TSPAN16 TSPAN4 TSPO TSSK2 TSSK4 TSSK6 TTC14 TTC21A TTC29 TTC32 TTC9B TTK TTLL12 TTLL6 TTLL9 TTR TUBB1 TVP23C-CDRT4 TXLNB UBA5 UBASH3B UBE2D1 UBE2D4 UBE2L6 UBE2T UBIAD1 UCN2 UCP3 UEVLD UGT2A1 UGT2A2 ULBP2 ULK4 UNC5A UNC5B UNC5CL UNC93A UNC93B1 UNK USP13 USP19 USP28 USP49 USP5 UTP23 VAMP8 VAV3 VCX2 VMA12 VN1R1 VPS37D VRK1 VSIG1 VSIG4 VTN VWDE WARS1 WARS2 WDFY1 WDR27 WDR35 WDR5 WDR81 WDR86 WDR89 WDR93 WFIKKN2 WIPF3 WNK3 WNT2B WNT5A WRAP53 WWC3 XAGE2 XIAP XKR4 XKRX XPO4 XPO7 XTBD1 YOD1 ZACN ZBED2 ZBTB37 ZBTB47 ZBTB7B ZBTB8A ZC3H10 ZC3H11B ZC3H7A ZC4H2 ZDBF2 ZFAND4 ZFAT ZFP30 ZFP37 ZFP41 ZFP57 ZFP82 ZFY ZFYVE19 ZIC3 ZIK1 ZKSCAN1 ZKSCAN7 ZNF107 ZNF142 ZNF146 ZNF174 ZNF214 ZNF219 ZNF225 ZNF232 ZNF236 ZNF280A ZNF284 ZNF286A ZNF311 ZNF334 ZNF337 ZNF385D ZNF397 ZNF407 ZNF414 ZNF418 ZNF419 ZNF43 ZNF444 ZNF449 ZNF461 ZNF490 ZNF503 ZNF510 ZNF526 ZNF528 ZNF541 ZNF546 ZNF552 ZNF555 ZNF557 ZNF566 ZNF567 ZNF579 ZNF592 ZNF594 ZNF598 ZNF630 ZNF646 ZNF662 ZNF669 ZNF678 ZNF681 ZNF683 ZNF689 ZNF691 ZNF707 ZNF747 ZNF75A ZNF75D ZNF765 ZNF777 ZNF780B ZNF785 ZNF79 ZNF792 ZNF830 ZNF835 ZNF844 ZP4 ZSCAN12 ZSCAN22 ZSCAN30 ZSWIM3 ZYG11A ZZEF1

Column: mmc2.xlsx-Table_S5-Unnamed_45
Genes (679): AACS AASDH ABI1 ACKR1 ACOT13 ACOT7 ACTR10 ADAM11 ADAMTS1 AGPAT4 AIDA AK3 AKAP19 AKIRIN2 AKR1C2 ALPL AMER2 ANAPC10 ANKRD6 ANKS1B ANXA2 APCDD1 APOBEC3D AQP4 ARB2A ARC ARHGAP11A-SCG5 ARHGAP29 ARHGEF10 ARL17A ARMCX4 ASAH1 ASS1 ATL1 ATP1B3 ATP2B1 ATP5PB ATP6V1H AZIN1 BAIAP3 BBX BCL11A BCL6 BCL9L BEGAIN BEX2 BEX5 BICD2 BICRAL BID BRK1 BST2 BTBD3 BTN2A1 BUB1B-PAK6 C19orf44 C1QA C1QC C1QTNF4 C1orf115 C3orf80 C4B C4B_2 C5orf15 C5orf24 C8orf48 C9orf85 CAB39 CACNB3 CACYBP CAMKK2 CAMKV CAP2 CASC3 CBX5 CCDC14 CCDC152 CCDC181 CCDC59 CCN2 CCN3 CCND2 CCNY CCR9 CCSAP CD14 CD163 CD177 CD37 CD74 CD93 CD99 CDC42BPA CDIPT CDK18 CDK5RAP1 CDKN1C CEBPB CEBPD CENPL CEP170B CEP43 CEP55 CFDP1 CFHR1 CHL1 CHMP4B CHRNA6 CHTF8 CIB1 CIITA CIMIP6 CIRBP CISD1 CITED1 CLEC2B CLEC5A CLMP CMC4 COA6 COBL COG8 COIL COL11A1 COL9A3 COMT COPB1 COX5A CPXM2 CRABP1 CREBRF CREG2 CREM CRH CTSH CTXN3 CXCL14 CYB5R1 CYP46A1 DBI DBN1 DCN DDIT4 DDOST DDR1 DEFA3 DEK DERPC DGCR8 DHX36 DLGAP1 DLX1 DNAJB1 DNM1L DNMT1 DOK5 DPP6 DRC5 DUSP1 DYNC1LI1 DYNLT1 DYNLT3 DYRK1A EBAG9 ECHDC2 ECM2 ECRG4 EGLN1 EGR1 EIF3K EIF3M ELAPOR1 ELAVL4 EMC7 ENHO ENSA EPB41L2 EPB41L4A EPHA1 EXOC1 FAAP20 FAM131B FAM199X FAM216A FAM228B FAM32A FAM43A FAM91A1 FBXO16 FBXO2 FBXO41 FBXO9 FBXW4 FBXW7 FDFT1 FGF12 FGL2 FKBP3 FMNL2 FNDC11 FOSB FRZB G0S2 GAB2 GABBR2 GABRA2 GAD1 GAD2 GADD45A GADD45B GAL3ST4 GALNT15 GAP43 GAS1 GDA GGCT GGCX GGTA1 GJB2 GNAI3 GNAL GNB4 GNG11 GNG3 GOLGA8B GP1BB GRIPAP1 GRM3 GSTCD GSTO1 GULP1 H1-0 H2AC12 H2AC18 H2AC19 H4C3 HABP4 HAMP HAPLN2 HCLS1 HENMT1 HLA-DPA1 HLA-DRA HLA-DRB1 HLA-E HMCES HMGCS1 HNRNPA3 HNRNPM HNRNPUL1 HP1BP3 HPCA HS3ST2 HS6ST3 HSBP1L1 HSD17B4 HSPA1A HSPBAP1 HTR2A ID3 IDH1 IFFO2 IFI27 IFITM1 IGDCC4 IGF1R IGF2 IGFBP5 IGFBP7 IGSF22 INHBA INS-IGF2 INSIG1 INSYN2A IP6K3 IPO8 IQCF2 IRF2BP2 IST1 ITGB5 ITGB8 ITPKB ITPRIPL2 JAK1 JAKMIP1 JAM3 JMJD7-PLA2G4B KCNA1 KCNB1 KCNC1 KCNF1 KCNJ4 KCNK1 KCNQ2 KCNS2 KCTD12 KCTD13 KDR KHSRP KIAA1191 KIF3A KLF5 KMO KMT2E KRT3 LAMB3 LAMP1 LAPTM4A LAPTM4B LAPTM5 LASP1 LBH LDB2 LEPR LGALSL LIMCH1 LIX1L LLGL1 LMAN2L LRATD1 LRIG1 LRRC32 LRRC40 LSS LTBP1 LTF LY6H MACIR MAFF MAFK MAGED1 MAGEH1 MAN1C1 MAP10 MAP2K4 MAP3K20 MATCAP2 MCEMP1 MCHR1 MCL1 MDH2 MDM4 MEF2C MEGF10 METTL17 MGP MIA3 MID1IP1 MLF1 MMEL1 MOAP1 MRM2 MS4A7 MSN MT1M MTHFS MTLN MVB12A MXD4 MYL6B MYL9 MYLK MYO3B NAA16 NACC2 NAP1L3 NAP1L4 NAV3 NBPF12 NCALD NCAN NCOA4 NDFIP1 NDUFA11 NDUFA5 NDUFAB1 NEBL NEK7 NEO1 NFIA NFKBIA NGEF NMBR NMI NOP53 NOTCH2 NPAS4 NPIPA5 NPTX1 NPTXR NR2E1 NREP NRN1 NRXN2 NSUN6 OFD1 OGFRL1 OGN OMD OR3A2 OSBPL10 OXCT1 P2RX3 PAK1 PAK2 PAK6 PAQR3 PBXIP1 PCDHA1 PCDHA10 PCDHA11 PCDHA12 PCDHA13 PCDHA2 PCDHA3 PCDHA4 PCDHA5 PCDHA6 PCDHA7 PCDHA8 PCDHA9 PCDHAC1 PCMT1 PCSK1 PCSK7 PDCD6 PDE5A PDE7B PDLIM1 PDYN PDZD7 PENK PGM5 PHF11 PHF19 PHF2 PHLDB2 PKIB PLAC8L1 PLCB1 PLEKHB2 PNMA8A POLR2M POMT2 POU2AF3 PPARA PPEF1 PPM1B PPP1R12B PRKCB PRKCZ PRL PRODH PROS1 PRR13 PRR16 PRRT1 PRXL2B PSAT1 PSMA6 PSMB4 PSMB7 PSMD4 PTGR3 PTHLH PTP4A1 PTTG1IP PUM1 RAB15 RAB31 RAD23B RAD51AP1 RALGDS RAP1A RAP1GAP2 RAP1GDS1 RAPGEF2 RARRES2 RASD1 RBBP8NL RBM14 RBP5 RDX REEP1 RGMA RGS13 RGS3 RGS4 RHOBTB1 RHOQ RHOT1 RIOK1 RIT2 RNASE4 RNASET2 RND3 RNF168 RORB RPS4Y1 RPS8 RSL24D1 RTL6 RTN4IP1 RUNDC1 RUNDC3A RXRA S100A10 S100A11 S100A6 S100A9 S100P SAMD4A SARAF SASH1 SC5D SCARA5 SCG2 SCG3 SCG5 SDC4 SDCBP SEL1L2 SEMA4C SENP1 SENP8 SEPTIN12 SESTD1 SETDB2-PHF11 SF3B6 SFN SFRP2 SFXN5 SGSM2 SH3BP5 SH3RF1 SH3YL1 SHISAL1 SIRAL2 SKA2 SKAP2 SKIC8 SLC13A4 SLC16A6 SLC17A4 SLC25A22 SLC25A4 SLC2A3 SLC30A9 SLC38A2 SLC3A1 SLC4A11 SLC5A3 SLC8A2 SLPI SMAD1 SMARCA1 SMKR1 SMPD2 SNCA SNX10 SOBP SOCS3 SOX2 SOX9 SPART SPATA13 SPDEF SPTLC1 SPTLC3 SREK1 SRGN SRRM2 SSX2IP ST20-MTHFS ST6GALNAC6 STAG2 STK10 STMN3 STMN4 STOML1 STUM STXBP6 SUN5 SV2B SYCP3 SYN2 SYNDIG1 SYNGR3 SYNM SYTL3 TAGLN TAP1 TBC1D8 TBCC TCEAL7 TCEAL9 TCF20 TCF4 TCOF1 TFDP3 TGM6 THSD4 TIAL1 TIAM1 TIMM21 TIMP1 TLE4 TLR4 TMEM100 TMEM132D TMEM151B TMEM158 TMEM184A TMEM198 TMEM70 TMEM87A TNFRSF11B TNKS2 TNR TOB1 TOMM6 TPCN1 TPD52 TPD52L1 TRAP1 TRAPPC9 TRIL TRIM38 TRIM5 TRIM8 TRIT1 TSC22D3 TSR1 TTC9B TTLL10 TXNDC17 TXNDC2 UBA2 UBQLN2 UHRF1 USP9Y VBP1 VCAN VCPKMT VEGFA VGF VPS50 VSIR VTA1 VWDE WBP1L WSB2 XKR4 YME1L1 ZBTB16 ZBTB21 ZBTB44 ZC3H11A ZC3H15 ZCCHC8 ZHX1 ZIC1 ZMAT2 ZMAT3 ZMYND8 ZNF25 ZNF395 ZNF41 ZNF410 ZNF417 ZNF512B ZNF534 ZNF564 ZNF664 ZNF706 ZNF791 ZNF80 ZNG1E ZSWIM8

Column: mmc2.xlsx-Table_S5-Unnamed_48
Genes (1059): AAGAB ABHD11 ABI3 ABL2 ABRACL ACOT6 ACP3 ACSS2 ACTL10 ADAMTS14 ADAMTS3 ADAMTS6 ADCY10 ADCYAP1 ADCYAP1R1 ADGRE1 ADGRE3 ADGRF1 ADGRF4 ADGRG3 ADRB3 AFP AGMAT AGRP AIDA AIF1L AIG1 AKAP19 ALB ALDH1B1 ALDH1L2 ALG10 ALG2 ALKBH8 ALPK1 ALPP AMER2 ANGPTL3 ANKEF1 ANKRD16 ANKRD22 ANKRD23 ANKRD24 ANKRD33 ANKRD54 ANKRD65 ANKS4B ANLN ANXA2R AP5B1 APOA1 APOH AQP4 ARC ARG1 ARHGAP28 ARHGAP30 ARHGEF26 ARL6IP6 ARL9 ASAH2B ASB5 ASCL2 ASCL5 ASMT ASPDH ATAD3B ATF3 ATG16L2 ATP6V0A4 ATXN3 AUH AVP B3GAT2 BAG2 BANK1 BATF2 BCDIN3D BCL2L10 BDKRB2 BICDL2 BIK BLACAT1 BLOC1S4 BMP8B BOC BOLL BRMS1L BTBD17 BTN3A2 BTN3A3 C10orf143 C11orf96 C12orf42 C12orf76 C16orf78 C18orf32 C19orf25 C1GALT1C1L C1QA C1QTNF1 C1QTNF4 C1orf116 C1orf162 C1orf226 C20orf144 C20orf96 C2CD4A C2orf69 C3orf38 C3orf49 C4BPA C4orf17 C5orf34 C6 C6orf52 C8orf88 CABLES1 CALHM5 CALU CAMSAP3 CAPN8 CAPS CAPZA1 CARD18 CARNS1 CASP14 CCDC127 CCDC180 CCDC182 CCDC198 CCDC42 CCDC43 CCDC59 CCDC97 CCL13 CCL26 CCL28 CCL8 CCN5 CCNO CD180 CD1B CD226 CD24 CD276 CD48 CD52 CDC42EP2 CDHR3 CDIN1 CDK15 CDK3 CDKL1 CEACAM7 CENPH CENPU CEP250 CEP55 CEP78 CEP97 CFAP119 CFAP300 CFAP45 CFAP91 CFAP96 CFL2 CGNL1 CHI3L1 CHI3L2 CHMP4C CHRAC1 CIP2A CKAP2L CLDN11 CLDN16 CLDN7 CLEC2D CLEC4M CLIC6 CLPX CLTRN CMTM2 CMTM4 CNDP1 CNN2 CNN3 COBLL1 COL4A4 COL6A6 COMMD6 COPRS COPS9 COQ10A CORT COX15 CPLX1 CPLX2 CPNE7 CPT1B CR1 CRB2 CREB3L1 CRISPLD1 CRYAA CSRNP1 CST11 CST5 CST9 CSTA CTHRC1 CTLA4 CTXN1 CXCL14 CXCL17 CXCL9 CXorf51A CXorf51B CYB5D2 CYP1A2 CYP2B6 CYP2F1 CYP2S1 CYP3A43 CYP4F3 CYP4Z1 CYSLTR1 DBR1 DCANP1 DCPS DCSTAMP DDIT4L DDX19B DDX31 DEFA3 DEPDC1 DERL2 DERL3 DESI2 DGKI DHDDS DHX36 DIRAS1 DMAC2L DMRTC2 DNAAF6 DNAH14 DNAJC5B DPF1 DPP9 DPPA2 DQX1 DRC1 DRC7 DTWD2 DUOXA1 DUOXA2 DUSP15 DUSP4 DYNLRB2 E2F2 E2F5 ECHDC1 ECHDC3 ECRG4 ECT2 EEF1AKMT1 EGFLAM EGLN3 EHF EIF2AK2 ELFN1 ELMOD3 EME1 EN2 ENDOU ENHO ENPP2 ENPP7 EPC1 EPCAM EPHA8 EPOR ERCC1 ERFE ERMN ESCO2 ESRRB ETFDH ETFRF1 ETS1 EVA1A EXO5 EXOC5 F2RL2 FAM107B FAM151A FAM163A FAM167B FAM178B FAM181A FAM187A FAM222A FAM24A FAM32A FAM3D FAM47C FAM91A1 FANCM FASTKD4 FAU FBLIM1 FBLN7 FBXO5 FCRL2 FCRL5 FCRLA FCRLB FEM1A FGD4 FGF21 FGF4 FGL2 FHIP1A FIBIN FLI1 FMNL2 FNDC7 FOXN3 FPR3 FRA10AC1 FREY1 FRMPD4 FRRS1 FSBP FTSJ3 FXYD4 GALM GALNT15 GALNT5 GARIN1B GATA1 GATB GBP1 GBP3 GBP4 GBP5 GCG GCNT2 GDF3 GFM2 GHSR GJB5 GJC1 GKN2 GLDN GLOD5 GLTP GLYCTK GNA13 GOLT1A GON4L GPATCH2 GPR173 GPR174 GPR88 GPX3 GRHL3 GSX1 GTSF1 GUCA1C GYPE GZMB GZMK H2AJ H2BW2 H3-3B HACD1 HACD3 HAO2 HARBI1 HAS3 HAUS5 HBA1 HBA2 HBB HBD HBE1 HBG2 HBZ HDAC10 HDGFL1 HEATR1 HEMGN HEPACAM2 HHATL HINT3 HIPK2 HJV HLA-A HLA-DMB HLA-E HLA-F HLA-G HMHB1 HORMAD2 HOXA7 HOXC9 HYAL4 HYI ICE2 ICOSLG IER3IP1 IFFO2 IFI27 IFIT1 IFIT2 IFIT3 IFITM1 IGFBPL1 IGFL2 IGHMBP2 IKZF3 IL12A IL17A IL20 IL22RA2 IMPG2 ING5 INSM2 IRF1 IRF2BP2 IRF9 IRGQ ISG15 ISG20L2 ISY1 ITGB7 ITPRIPL2 KATNIP KCNC3 KCNE1 KCNE3 KCNF1 KCNJ11 KCNJ8 KCNK16 KCNK17 KCNK3 KCNMB2 KCNRG KCTD15 KCTD19 KDM1B KIAA0040 KIAA1210 KIF2B KIR2DS4 KL KLB KLF18 KLHL13 KLHL36 KLK10 KLK14 KLRB1 KMT5A KNL1 KRABD3 KRT25 KRT6B KRT71 KRT82 KRT9 KRTAP1-3 KRTAP17-1 KRTAP4-8 KRTAP9-4 KRTAP9-8 L3MBTL2 LAMB4 LAMC1 LAMTOR1 LAP3 LASP1NB LCA5 LCN8 LEMD1 LENG1 LGALS12 LGALS14 LGALS16 LGALS3 LGR6 LIN9 LIX1 LIX1L LMAN1L LMCD1 LMLN LMNTD2 LNX2 LOC102723475 LOC102724652 LOXHD1 LOXL3 LRATD2 LRG1 LRRC28 LRRC39 LRRC3B LRRC73 LRRC75A LRWD1 LTAP1 LURAP1 LY9 LYRM2 LYSMD1 MACF1 MACO1 MAFK MAGEA2 MAGEA2B MAJIN MALT1 MAML3 MAOB MAP1LC3C MAP3K7CL MAPK15 MARCHF1 MARVELD3 MAS1L MATN3 MB21D2 MCEMP1 MCF2 MCOLN3 MED10 MEFV MEIOB METTL17 MEX3A MFSD11 MGST1 MICB MINDY4B MKX MMP17 MMP24OS MMP28 MORN2 MORN5 MOV10 MRLN MRO MRPL38 MRPL49 MRPL52 MRPL55 MRPS18C MS4A4A MSANTD4 MSMB MSRB3 MTG2 MTIF3 MTM1 MUC13 MUTYH MX1 MYCBPAP MYCT1 MYEOV MYLK2 MYO7B MYOCD MYPN NAA38 NABP1 NARF NAT1 NAT2 NBDY NCOA3 NDUFAF6 NDUFB10 NEK5 NFATC3 NFIA NFIX NIBAN1 NIBAN3 NICOL1 NIPAL1 NIPAL4 NIPSNAP3B NKAIN4 NKAP NLE1 NLGN1 NLRC4 NLRC5 NLRP4 NOG NOL6 NPTX2 NRL NRM NUDCD2 NUDT7 NUP62CL NUTM2A NUTM2E NUTM2F NXF3 NXPE3 NXPH4 OAF ODAD2 OGFRL1 OGN OLAH OPALIN OPTC OR10J1 OR2B3 OR2H1 ORMDL3 OSM OST4 OVCH1 OVOL1 OXT P3R3URF PAIP2 PANX2 PARP10 PARP11 PARP14 PARP9 PATE1 PATE2 PATL2 PAX9 PCBP2 PCDHB13 PCDHB8 PCP4 PCSK4 PDE10A PDGFA PDP2 PDPR PEBP4 PENK PER2 PET100 PFAS PGR PHACTR3 PHAX PHGR1 PHPT1 PHRF1 PID1 PIGH PIRT PITX1 PIWIL4 PKD1L2 PKHD1 PLA2G2A PLA2G5 PLAAT3 PLAAT4 PLAC8 PLAC9 PLEKHA8 PLEKHH1 PLPP5 PLSCR1 PM20D1 PMP2 PNCK PNLIP POC5 POLR1G POLR3GL PON1 PON3 PPDPFL PPFIBP1 PPID PPM1E PPM1N PPP1CB PPP1R1B PPP1R1C PPP1R35 PPP1R36 PPP1R3A PPP3R2 PRAC1 PRAMEF11 PRDM1 PRDX4 PRICKLE1 PRIMPOL PRM1 PRND PROK1 PROSER2 PROSER3 PRR23D1 PRR23D2 PRR9 PRSS37 PRSS54 PRTG PRXL2A PRXL2C PSG11 PSG7 PSIP1 PSMB9 PSME2 PTGES3 PTGR1 PTPRU PYCARD PYGO2 PYM1 PYROXD2 RAB23 RAB38 RAB3IP RAD51 RAP2B RASAL1 RASAL2 RASGRP4 RASSF6 RBBP4 RBL1 RBM46 RBMS3 RCCD1 RDH10 REC114 REG1A REG3G REST RGS1 RHD RHOU RIGI RIPK3 RNF112 RNF141 RNF150 RNF17 RNF227 ROMO1 ROPN1L RPL11 RPL17-C18orf32 RPL23 RPL24 RPS13 RPS3A RPS5 RRP12 RRP7A RSAD2 RTBDN RTKN2 RTN4RL2 S100A13 S100A8 S100P SACK1G SACK1H SAMD13 SAXO5 SCARA5 SCGB2B2 SCML2 SCN9A SDR16C5 SEC14L2 SEC14L3 SEL1L2 SELENOK SEMA3C SEPTIN2 SERF2 SERPINA3 SERPINF1 SERPINF2 SETD7 SFMBT1 SFRP2 SFT2D1 SFT2D3 SGO2 SH2D5 SH3BP5L SH3RF2 SH3TC1 SHB SHISA2 SHISA3 SHROOM1 SIN3A SKA3 SKI SLAMF7 SLC10A7 SLC16A4 SLC16A9 SLC1A7 SLC22A13 SLC22A31 SLC25A19 SLC25A26 SLC25A30 SLC25A34 SLC25A45 SLC26A2 SLC26A9 SLC27A1 SLC2A11 SLC2A8 SLC30A6 SLC30A8 SLC33A1 SLC35F4 SLC35F5 SLC37A2 SLC39A3 SLC39A8 SLC46A2 SLC47A1 SLC5A1 SLC60A2 SLC7A3 SLITRK6 SLN SLX4 SMCO3 SMIM30 SMIM5 SMLR1 SMYD1 SNRNP48 SORCS2 SOSTDC1 SOX2 SOX6 SOX8 SP1 SP6 SP8 SPATA12 SPATA16 SPATA31D1 SPATA33 SPEF2 SPHKAP SPIB SPINK7 SPMIP6 SPN SPNS3 SPOCK3 SPTLC3 SPTY2D1 SPX SSC5D SSPN STARD4 STARD8 STAT1 STAT2 STIL STRIP2 STYX SWT1 SYCE1 SYCN SYTL5 SZT2 TAAR2 TACSTD2 TAL2 TAMALIN TAP1 TAS2R8 TBX22 TBXT TCL1A TEX26 TEX44 TGIF2 TGIF2LY TGM6 TICRR TIFA TIGD7 TIGIT TIMM23B TIMP2 TLCD1 TM4SF18 TMC5 TMCO2 TMCO4 TMEM107 TMEM14B TMEM156 TMEM184A TMEM216 TMEM229B TMEM242 TMEM255B TMEM256 TMEM273 TMEM45B TMEM60 TMEM98 TMIGD3 TMUB1 TNFRSF10D TNFRSF19 TOB1 TOR4A TP53INP2 TPD52L3 TPK1 TPST2 TPTE TRAM1L1 TRARG1 TRIM31 TRIM35 TRIM39 TRIM4 TRIM45 TRIM47 TRIM49C TRIM50 TRIM67 TRIR TRMT9B TRPC7 TSACC TSLIG3C TSPAN10 TSPAN16 TTC32 TTC7A TTF1 TTLL6 TTR TXNDC12 UBE2T UCN2 UNK UQCC6 UQCRFS1 USP28 USP37 UTF1 UTP18 VAMP8 VCX2 VGLL3 VIT VPS25 VPS37D VRK1 VWA5B2 WARS1 WARS2 WDFY1 WDR86 WDR89 WDR93 WFIKKN2 WIPF3 WNK3 WNT16 XKRX XRN1 XTBD1 ZBED2 ZBED8L ZBTB37 ZBTB7B ZC3H10 ZC3HC1 ZDBF2 ZDHHC20 ZFAT ZFP57 ZFPM1 ZFY ZFYVE19 ZFYVE21 ZNF174 ZNF18 ZNF19 ZNF2 ZNF225 ZNF280A ZNF296 ZNF311 ZNF385C ZNF385D ZNF420 ZNF430 ZNF449 ZNF461 ZNF48 ZNF490 ZNF510 ZNF511 ZNF526 ZNF527 ZNF528 ZNF552 ZNF555 ZNF556 ZNF557 ZNF566 ZNF579 ZNF594 ZNF627 ZNF630 ZNF655 ZNF662 ZNF664 ZNF678 ZNF683 ZNF691 ZNF740 ZNF75D ZNF765 ZNF780B ZNF804A ZNF805 ZNF823 ZNF829 ZNF835 ZNF844 ZSWIM9 ZYG11A
